Paper: PMC8668318
Gene lists read by software from the paper's tables and supplementary files (Rummagene). Names were converted to human gene symbols, whatever the organism studied; row order is not kept.

Column: GR2021-7781823.nxml--Gene
Caption: of INS gene is not likely to be dependent on PCOS in different populations (**Table 2**)  Candidate genes involved in the etiology of polycystic ovary syndrome related to insulin secretion and signalingINSINSRΙNSR, IRS-1, and IRS-2IRS-1 and IRS-2IRS-2THADAMTNR1BMTNR1AMTNRMTNR1A MTNR1B
Genes (6): THADA, INS, INSR, MTNR1A, IRS2, MTNR1B
